Paper: PMC11565104
Source: Rummagene, which extracts columns of genes from supplementary tables. Genes are given as human symbols even where the study used another organism, and not in the table's order.

Column: jgo-15-05-2100-supplementary.pdf-0-Unnamed_2
Genes (69): STON1 FOXM1 RORC C14orf132 CCL28 GDF15 HSPA1L GSS EFEMP2 FGF18 AOC1 ANPEP PELP1 IL17RB WIPI2 UCN CD36 RAB7A CXCL8 THRB MC1R PDIA2 CXCL1 TIMP1 RPN2 SH3BP2 AJUBA CLU ACTG1 TCEAL7 NUDT6 ULK3 ACACA SNCB IL36R ORM1 IGFBP3 TUBB2B MTUS1 HAMP NR3C2 GCG COLEC12 MAP1LC3C GABRA4 MMP12 LGR6 PUM1 FGFR4 DAPK1 CCNB1 MET PLK1 UBE2D2 ALPP IL20RB WNT5A PIGR CCL24 AXIN2 CDC20 MAT1A VEGFA SPP1 PCSK5 NFS1 IL7 CHGA MPC1

Column: jgo-15-05-2100-supplementary.pdf-1-Gene_name
Genes (73): COL22A1 ESM1 CYP19A1 CALB2 NTF4 ASRGL1 TRIB2 UCN RCN3 ZG16 NSUN5 ACSL6 CSE1L NDRG1 PPARGC1A RNASET2 SNAI1 SERPINE1 PRSS21 LRP2 BCL10 DRD4 OSBPL3 TREM2 FGF2 SLC10A2 TSC22D3 UTS2 UCHL1 DEMA1 ZMAT1 SLC11A1 S100Z TRIP10 IDO1 A2ML1 ASAH1 TUBB6 GPX3 OR51B5 SCG2 GAL SNCG CXCL13 DACT1 PHF2 CCL8 OLFM2 AVPR1B CHST3 HAND1 LRRC8A PLA2G2A CCL28 DNAJB2 REG4 GSR RETNLB SLCO1A2 CCL22 TIPE3 CXCL9 MMP19 GRIK2 MAGEA3 ACOX1 MAPK12 DKC1 CD1B FLNA FCRL2 FCRL1 WNT16

Column: jgo-15-05-2100-supplementary.pdf-2-Gene_name
Genes (74): PPARGC1A IL36R MMRN1 BRCA1 LAMA2 GPI LUZP4 HSPA1A LAMP5 PCK2 INHBA RNF113A GSKIP ADIPOQ TIMP1 RNF112 CAV1 FAM107A MIPEP RBCK1 PNLDC1 UCN KLF9 ZC3H12C KIF15 MCM2 NKAIN4 GSR VEGFA TERT VAX2 MMP3 SLC4A2 TDRD7 TRIM58 SPP1 FBXO32 PRKCB CPT2 TRAF2 CGREF1 SRD5A1 SNAP25 CDKN2A ASS1 PTGIS JAGN1 SOWAHA ANKRD16 CLEC16A MAP2 SEMA4C APOE CD36 CELF4 PIM1 ASNS CHGA TRIB2 GRP GSTM1 TRAP1 NOX1 INHBE VNN1 RPS24 ZBTB34 HSPA8 GSS MC1R TXN LGALS2 CCL24 AGRN

Column: jgo-15-05-2100-supplementary.pdf-3-Gene_name
Genes (62): DKC1 TIMP1 HTR2B JAG2 HSD17B2 KLK6 ATF4 CARS2 HAND1 FOLR1 SPAG1 C5orf46 RAB15 NT5E MAPK8 VAX2 CRP IDO1 PMM2 A2ML1 MMP12 DIMT1 FCRL2 COL22A1 CALB2 NOS2 NSUN5 MRPL44 CD1B GAS6 CKMT2 IL1B TP53 CRYM FLNA CHN2 MTFMT CSE1L HCRTR1 KCNE3 SOD2 MAP2 GZMB OSGIN2 CDH1 RPN2 GPX1 CYBA PCDHB2 HLA-DRA TUBA1C SFRP2 CYP1B1 GJB6 NKAIN4 NOS1 NAT2 FOXO3 EPHA2 CCL11 AARS2 RPP14
